Paper: PMC11163797 (part 2 of 2)
Source: Rummagene, which extracts columns of genes from supplementary tables. Genes are given as human symbols even where the study used another organism, and not in the table's order.

Column: 12906_2024_4526_MOESM5_ESM.xlsx-Disease_Targets-OMIM-IBD
Genes (152): CRB2, RHD, RHCE, PDCD1, FARSB, SP110, PKHD1, GYG1, TNNI3K, RAB7A, INAVA, PMP2, ZNF687, PGAM2, IL23R, ADAM10, NEFL, CBLB, NCF2, PARK7, GIGYF2, NOS3, EGFR, NOTCH2NLC, PKD2, GNB4, CHN1, HEXB, GARS1, TRIM2, PSEN2, LTV1, PRKN, APC, MUC1, HSPB1, LYN, GBA1, ABCB1, ENPP1, HARS1, PPM1K, PROM1, PTPA, CHCHD2, NCF1, ATP2C1, ARPC1B, IRGM, ECE1, LRSAM1, MTHFR, HTT, HOXD10, EIF4G1, SEC61A1, TLR5, SFRP4, DNAJC13, BCKDHB, PHYH, ELOVL4, PHOX2B, IL37, FOXD3, MPV17, ITPR3, NLRP3, NOTCH1, CADM3, HSD17B13, PINK1, ATP1A1, DHX16, DNAJC6, SLURP1, JPH1, MAPK14, LMNA, GDAP1, ABCG8, ADAM17, MME, DBT, PDE11A, DZIP1L, IL6, ZFAT, YARS1, GATA4, SMAD1, SAG, CHN2, FIG4, ABCA1, CAV3, UCHL1, BMPR2, HTRA2, PRKAG2, GBE1, ATG16L1, COPA, KALRN, MFN2, HLA-DPB1, CTLA4, SQSTM1, IRF5, REN, VCP, AGL, TNFRSF11B, AIF1, RET, MPZ, NDRG1, ARCN1, SH3TC2, PDE8B, SLC17A5, ADH1C, SAR1B, IL10, DNAJB11, SEC63, TBP, HLA-DQB1, LPA, ECM1, PON2, IRS1, GDNF, GLE1, CD36, PLEKHG5, EGR2, DHTKD1, SURF1, ABCB4, ZAP70, POGLUT1, PON1, SNCA, KIF1B, HLA-DQA1, ABCA4, HGF, HNRNPA2B1, CX3CR1, FOCAD, TG

Column: 12906_2024_4526_MOESM5_ESM.xlsx-Disease_Targets-TTD-IBD
Genes (61): S100A7A, PDF, RET, MMP27, FAP, PDE2A, HCK, GLP2R, GABRA2, ITGB7, GABRB2, TNFSF15, DHODH, NFKBIZ, IL12A, ESRRA, DRD2, GABBR2, GABRG3, MADCAM1, GABRA3, SELE, GABRA1, CXCR2, PTGS2, IL37, INAVA, TPSAB1, CHRM1, CXCL10, GABRR2, P2RX7, PTGS1, CNR2, TNFRSF1A, IMPDH2, RAF1, TLR9, LTB4R, ITGA4, CXCR1, NTSR1, PTAFR, ESR2, MAP3K8, IL10, GSR, TNF, PBK, QSOX2, ITGB1, LTB4R2, CYP2S1, CCR6, ICAM2, IL12RB2, PPARG, RPL13A, DHFR2, IL23R, GABRA5

Column: 12906_2024_4526_MOESM5_ESM.xlsx-Disease_Targets-CTD-IBD
Genes (310): GCLM, IFIH1, EDN1, IL22, PTGS2, BECN1, GPX2, MPO, LY6E, GPX3, ICAM1, KLF5, COL4A2, CCNE1, LEP, MMP1, CASP3, VCAM1, FOSL1, ADORA2A, SLC51B, IGFBP3, CXCL8, GCLC, TRPV6, FASN, ITGA5, HSPA5, PPARG, AKR1B10, BCL2, CXCL2, ABCC2, FGF2, BST2, SLC51A, NFE2L2, CD80, MYC, MMP13, SLC7A11, BCL2L1, JAK1, FZD2, ABCC3, STAT3, CCR2, IGF1, VEGFA, COL4A1, SLC22A1, SCD, CCND1, NFKBIA, IFIT3, TK1, ACKR3, ADA, CCNB1, CCL7, STAT1, SOCS3, IL2, CDH1, LRR1, SERPINE1, TIMP3, CASP1, CCR5, MMP7, CSF2, BGLAP, LTF, RETN, HMOX1, GPT, CCR6, CCN2, EIF2S1, IL1R1, SP1, AKT1, TLR2, TIMP1, ATP2A2, CDKN1C, IL7R, GSTP1, SELE, PLA2G2A, CD44, IFI44, OPRD1, IL5, PRKCA, SOD2, JAK2, SQLE, IL23A, AGER, IL10, ACACA, ODC1, AGT, GSTM3, SREBF1, HMGCR, CXCR2, CCNA2, S100A9, SLC2A3, GSR, XIAP, NOS3, FBXO32, CXCR4, GOT1, PLAT, PECAM1, CSF3, PLAUR, TSC2, ACACB, IL12A, SKP2, ALPL, SQSTM1, PPARD, IL13, TLR4, PLAU, IRS1, TFDP1, CRP, IDI1, MAPK14, PPARA, MAPK9, MAP2K1, SOD1, ATP8B1, AHR, CCL4, PTGES, IL3, MAPK3, CCL5, POR, ANXA1, MMP10, EGR1, ABCG2, VDR, SPP1, MYD88, POLA1, IGFBP4, GPAT3, RPS6KB1, TXNRD1, G6PD, MAOA, IKBKB, APOE, THBS1, FASLG, ABCA1, TP53, IL17A, TRAF6, IL18, CYP1A1, NOX4, AQP8, BAX, TNFSF14, RELA, FOS, JUN, DDIT3, MIF, NLRP3, COXFA4L2, SAT1, PKLR, DPYD, ACTA2, CD86, IER3, CCL3, TH, CXCL1, PARP1, STAR, CYCS, TGFB3, PCK1, CHUK, OCLN, TRPV1, ABCB1, AMIGO2, FABP4, IGF1R, HSPB1, IFI44L, SPHK1, ATF3, GSTM1, MAPK8, AXIN2, NOS2, CDK2, TYMS, CYP1A2, NR1I2, SLC7A5, HSD11B2, TNFRSF1A, HMGB1, CD14, CAT, VEGFD, XDH, FAS, RPS6, PCNA, TPM3, NFKB1, HERC6, PLA2G4A, CTNNB1, GSK3B, ADM, IFIT1, IL6, IL4, GPX1, BIRC5, CCL20, ABCB11, IL2RA, C4B, TRPM4, COL3A1, PDGFB, TXNIP, IL19, ARG2, HGF, MTOR, CCL2, IL1A, BUB1B, TGFB1, HSD11B1, TJP1, TNFRSF10A, ALDH1A1, MMP12, ABCG1, MMP3, SLCO2B1, FABP6, CFLAR, IL12B, MKI67, CCL11, CXCL12, SLC2A1, CDKN1B, CYP3A4, MMP2, ADIPOQ, MMP9, CDK1, CXCL10, IL1RN, CDC45, DUSP1, CXCL5, TNF, CYP2E1, IFNG, COL1A2, LAMB3, IL1B, CASP9, ETFA, CXCL14, SIRT1, TIMP2, ACTB, NR3C1, IRF1, CASP8, APP, IFI27, MAPK1, KEAP1, FN1, UQCRFS1, VIM, CDKN1A, NQO1, COL1A1, FST, CDC6, KRT16, ALB

Column: 12906_2024_4526_MOESM5_ESM.xlsx-Disease_Targets-DEG-IBD
Genes (1138): CYSLTR1, ART3, IYD, ACADM, IL33, GJA1, TCL1A, TNFRSF11B, BDH1, FCGR2A, PBLD, RBPMS, MMP2, MMP12, SCN9A, TASL, FMNL1, ST3GAL2, CREB3L2, SACS, HAPLN3, MT1M, PAG1, DOCK11, ITGB2, CFTR, CHI3L2, SLC7A11, BRINP3, FXYD5, EDN1, WNT5A, VIPR1, TMT1A, CYP2J2, SLC38A4, SERPINE1, ACSM3, NCF4, RGS1, BMP3, INSC, RRM2, MX2, EHHADH, ALPL, NCKAP1L, SRGN, CXCL11, PREX1, SH3BGRL2, TMEM71, STOM, OSBPL3, TPK1, PLCD1, GLT1D1, NRG4, ENG, S100A8, MT1H, ADGRF5, MXRA5, MYO1D, TINAG, FMO5, CSGALNACT2, ARHGAP25, PCSK1, RBKS, TNFAIP2, FAHD1, APBB1IP, AZGP1, STAP2, SYT11, TLCD4-RWDD3, FBXO16, KLF7, ANGPTL4, DHRS11, COL6A3, PPP2R3A, ITGA5, RGCC, PPARGC1A, IFT74, FNIP2, LCP1, ACVR1C, SLC6A19, CREB3L3, TNFRSF17, CFB, PI15, LRP8, GALNT12, SLC51B, STRIP2, EGR1, SGIP1, PLPP1, ICAM2, MCOLN2, CSF2RB, PDK4, ALDH1L2, TIMP1, SLFN11, CDH11, G6PC1, TCIM, PDCD4, HLA-DPA1, MSN, ZFP3, CCR1, PHLPP2, CHST15, ABCA12, EBF1, RNF152, CLDN1, CNKSR3, EDN3, FN1, IFITM2, TREM1, CYYR1, REG3A, PRR15, SLC5A1, ERBB3, ITGAL, GCNT2, INPP5D, FER1L6, SLC41A1, LRRN2, POSTN, P2RY10, GRAMD2B, NR1H4, MMP10, ERG, NEDD4L, ENPP3, MT1F, C4BPB, RPS6KA2, SLC6A14, CORO1A, C3, STAP1, KCNK5, SLC25A23, MUC5B, NR4A2, PAPPA, PARP9, ADAM19, FGF2, CXCR2, HEPACAM2, REG4, CATSPERB, CASP1, SLC37A2, ROBO1, PON3, ETS1, CCL3L3, CD69, ENTPD1, VIM, CFH, NTRK2, KLK1, DOCK2, CCNJL, IFIT3, CNN2, PADI2, LCP2, COL1A1, TRPM6, FCER1G, NAALADL2, LAMA4, CYBB, SP110, ALOX5, CD93, FCN3, FYN, COL5A2, ADGRE3, VNN1, ITGB3, FAP, SERPINE2, PITPNC1, ADAMTS1, AIFM3, SPP1, MZB1, EVI2B, CCL20, PCSK5, CAVIN3, RAPGEFL1, BACE2, MIER3, MME, CTSE, PTPRM, ICAM1, GMFG, TMEM154, FPR1, TMEM156, MMP9, TSPAN6, GSTA1, FFAR2, DERL3, CLCA4, NR4A1, CYP4X1, MCTP1, CYP4F2, TRIM36, POU2AF1, SLC2A3, MAOA, PLAAT2, CCL24, A1CF, NXPE1, SOD2, BGN, TUBAL3, HLA-DMA, FOXP2, PDE3A, HOXB5, HBEGF, PTPRR, XPNPEP2, TLR4, MYEOV, CLEC4E, TAGAP, GBP4, GPR65, LOX, CLCA1, TCN1, CYRIA, NIBAN1, KRT6C, TFPI2, TENT5C, EXPH5, CD44, SH3PXD2B, RPSA2, HSD3B2, KLHL6, C3AR1, KLK10, SMPDL3A, LILRB1, DOC2B, RGS2, C5AR1, TMEM92, PDGFRA, LCN2, SLC23A3, DSE, S1PR1, KCND3, FGF7, CA2, RETSAT, ACKR4, SLA, NNMT, UBD, TNFAIP6, DEFB4B, VCAN, PLEKHS1, CXCL13, LRRC31, NCF2, GUCY1B1, TRIM22, AGPAT4, HLA-DRB1, PDE8A, CD53, S100P, CD37, CTSK, HNF1B, CLDN8, CTLA4, HOXA6, VCAM1, TSPAN7, UNC13D, LRRC75A, SRD5A3, HTR4, MEP1A, TESK2, PKM, STRADB, LPIN1, SERPING1, TGM2, MOGAT2, GABRA2, LRRK2, KCNA3, NPY4R2, LIPG, SRPX2, PCCA, LY96, SLC51A, STX19, ZC3H12A, ELOVL5, LAX1, CYP27A1, CHAD, CIPC, SDR16C5, RASGRP3, CD180, PDGFRB, RMDN2, ADH1C, SEMA6A, LAPTM5, TAP1, MTMR8, LOXL2, ENPP1, CHN2, SERPINB5, CR1, ENKUR, SLC23A1, CXCL2, BEST4, HCAR2, ADGRE2, VSIG1, ZG16, RAVER2, MCUB, ZNF704, GNA15, ACAT1, SLC6A20, SAA2, TTPA, UGT2A3, IFNAR2, ST6GAL2, APOL1, ERRFI1, ST3GAL1, DRAM1, MT1X, OAS2, TGFB1, LOC102724428, RASGRP1, NR4A3, CHAC1, GPR39, ARHGAP15, UGT1A3, SPMIP4, RAC2, ATM, CES2, MLKL, JAK3, WIPF1, DEPDC7, ANKRD40CL, CXCL5, TRHDE, CD34, ARFGAP3, NRG1, ADGRG6, TEK, SLAMF7, ACOX1, ICOS, SP140, COL15A1, DNAJB9, CA1, TNIP3, BEST2, HHLA2, ZNF429, GIMAP4, TNFSF8, GABRP, JAK2, SLC11A1, F2RL2, CLIC2, SLAMF6, LAMC1, RNF213, IGSF9, ST8SIA4, PIGZ, LUM, ANO5, ACSF2, LYN, BTK, CLEC6A, RNF128, RHOU, SERF1B, SLC9A3, TNC, SLC9A7, SAMD13, CALU, TMEM171, FOS, IKZF3, HSD11B2, CCDC69, SLC9A2, SEMA5A, SGK2, EMCN, FADS2, CD74, ENTPD5, CAPN9, CDKN2B, ZFP36, GFUS, NHSL1, CDHR1, C1S, GLT8D2, TAT, HLA-DMB, CXCL6, ADGRA3, GPR160, SRI, SERPINB3, RHOH, PACS1, GNA11, IKZF1, PLA2G12B, TDO2, UGP2, MMP7, FRMD1, IHH, AQP11, SEMA7A, KLK6, PRDX6, ARHGAP29, CD22, CALCRL, NMT2, THY1, CHPT1, NIPAL1, SPNS2, GUCA2B, PDCD1LG2, MGAM, G0S2, CES3, SLC26A2, CPA6, GPR183, SLC26A3, GPD1L, NR1I2, P2RY1, OSMR, MYZAP, SLC25A20, PDPN, CYP2S1, PDIA4, ABCG2, XBP1, COL6A1, SPARC, ABCC9, JUNB, AGT, CXCR1, LPCAT3, APPL2, PSAT1, PCOLCE, XK, SCIN, THBS2, CYP3A4, SLC19A3, DUSP6, THRB, SCNN1B, FLI1, UGDH, F3, FMNL3, PARP8, HSD17B11, SLC16A14, RNF125, CAV2, FCRL5, SLC35G1, PLEKHG6, DENND5A, USP2, LRRC66, FUT8, IL1RN, MT1E, BTG2, CEMIP, REG1B, ARHGDIB, CHST11, CXCL10, TCF4, SELENBP1, TMEM38B, LILRB4, AKR1B1, C4BPA, ME1, SERPINA3, TMED6, RAB8B, PAQR5, STEAP4, FHIP1A, IL2RA, SLC7A5, CNTFR, MS4A12, TMEM163, DIPK2B, HMGCS2, REG1A, GLCCI1, MS4A8, ZDHHC23, RNF157, CXCL1, MT1A, SAMSN1, CNTN3, SLC28A3, PRRX1, IL10RA, LAMP3, FADS1, MEDAG, LILRA3, BTNL8, CXCL3, HLA-DQB1, B4GALNT2, FBN1, TRPA1, ADAMTS9, XKR9, IL24, PTGR1, SLC10A5, OTC, DEFA6, SELL, DUSP10, ITGAX, ALDOB, OTOP2, CNNM2, CD38, SMOX, MAB21L3, SULT1A2, SNX10, ARHGEF6, CSF3R, BICC1, SLFN5, SLAMF1, ATP23, CNGA1, GUCY1A1, IFITM3, JAM2, HLA-DQA2, AKR1B10, ALDH1A2, NAAA, OLFM4, IRF4, CTSH, TAP2, ASPHD2, NHERF4, P2RX4, CRISPLD2, PARP14, MTM1, NXPE4, HIF1A, GIPC2, DPP10, FCGR2C, S100A12, NAALADL1, RIPOR2, PLA1A, TM4SF18, PDZK1IP1, RUNDC3B, KMO, EFNA1, ADH1A, CCN1, ANKRD22, CEBPB, FDCSP, AQP9, BST2, BANK1, LILRA6, SLC39A5, PLS3, FABP2, BCL6, OSM, ACSS2, HOOK1, FOSB, IDO1, TM6SF2, C1R, TMT1B, CD86, ARHGEF37, LILRB3, CXCR4, NID1, SLC30A10, APOBEC3G, SLC16A9, BMAL2, CCR7, ARHGAP44, AIM2, CASP4, IRAK3, NXPE3, PCK1, DYSF, HGF, ETFDH, CMBL, TFPI, SELE, IFI6, FGFR2, NPSR1, SLC16A4, LEAP2, DOCK8, TRPS1, SERPINB4, ACSL4, TDP2, HLA-DRA, EDNRA, CCN2, F2R, CA12, PDK2, CPT1A, CDC25B, FSTL1, IL1B, CD80, UNC5CL, TMIGD1, TCEA3, CKB, CR2, WARS1, IFI44, PCDH17, VIL1, ADGRL4, ELL2, COL4A2, PDE6A, SLCO4A1, MAPRE3, HLA-DOB, STX11, S100A11, CGAS, NHEJ1, FAM47E-STBD1, SLC26A4, STAT1, LPCAT1, H2BC14, RETNLB, ENPP2, GLIPR1, SLCO1B3, SERPINA1, SPARCL1, TMEM236, IL1R1, NCOA7, GMPR, LOC102723407, PRLR, MT1G, ZNF91, XAF1, BHLHE40, GDPD2, FAM162A, MPP7, MYO1A, COL3A1, ZNF350, P2RY8, SATB2, GPX7, TFF1, NAT2, HLA-DRB5, FKBP11, THEMIS2, NIPSNAP3A, CLU, SULT1A1, OCLN, GFPT2, MNDA, CDH3, SETD9, GBP5, CCDC3, TRIB2, KDR, FCGR3B, MSC, MEP1B, AHCYL2, MS4A1, TRPV3, AQP8, SPINK4, SCD, CLYBL, PPARG, DUSP4, SERPINB7, CAMK2N1, NOS2, CXCL9, TMEM72, IGK, NMUR2, ANXA1, TLR10, SELP, PALMD, P2RY13, STXBP1, TMEM144, SPCS3, IER3, ANGPTL2, ZNF385D, CARD6, ASB13, FAM20A, USP30, IL6, WSCD1, PXDC1, RMND5A, CLMP, PTP4A3, VSIG10, DNAJC10, TNFRSF9, SLC36A1, GRAMD1C, CXCL8, SCUBE2, TTYH3, PLA2G7, FSIP2, RHOJ, NUDT7, MMP1, PI3, MUC1, IGSF6, HLA-DPB1, DCN, IQGAP2, INHBA, KIRREL1, SEC24D, SLC20A2, PODXL, KRT12, HAVCR1, CCL4, LYZ, DEFA5, ACVR2A, CDHR5, REP15, EPB41L4B, DNAI4, ANXA6, HCAR3, MMRN1, MMP3, RGS5, KRT7, MB, ACSL1, PFKFB3, ELMO1, RASSF2, CYP4F12, CNNM4, CCL19, RBMS1, FZD5, GLRA2, CASP5, SELPLG, FKBP10, CYP7B1, BCL2A1, CEACAM7, PEA15, SUGCT, FCGR2B, IFITM1, NPY1R, GREM1, C4B_2, TNS4, SLC4A4, SMAP2, SLC3A1, PLCE1, IL1A, CYTH4, IRF1, LHFPL6, CD109, IFI16, FXYD3, ABAT, ACKR2, CD79A, HPGDS, ZNF57, PLK2, LPGAT1, CHN1, IFI30, INPP5J, ANO6, LDB2, RAB31, MAGI1, TSC22D3, AKAP19, LDHD, CCL21, PMP22, HPGD, PLAU, CFI, PRDM1, VNN2, GXYLT2, CDH5, CD82, CD177, IL13RA2, DDC, TBXAS1, ADGRF1, SNX30, BNIP3, ANPEP, TLR6, CCL3, SLC43A3, EPHX2, IL7R, KYNU, PRXL2C, EMP3, CEP128, SEPTIN6, PDE4B, LEF1, HOXA2, NAPEPLD, DUOXA2, IGFBP5, C2, HNF4G, KDELR3, BIRC3, TSHZ2, CHI3L1, HCLS1, SEC14L1, ORAI2, PSD3, CLCN2, LGALS2, KCNJ15, SLC6A6, AREG, COL4A1, LILRB2, ASRGL1, GPX8, CWH43, ANGPT2, SLC22A5, PTPN13, TMEM220, CRIP2, FRRS1, ANXA5, OLFML2B, GZMK, CHP2, CA4, IGFBP7, CCN4, CSGALNACT1, NDRG2, FGFR3, LILRA5, SCIMP, DDIT4, PRKG2, MCAM, ADM, HEG1, ADGRL2, NUCB2, ZBP1, PXDN, RND1, IFI44L, TMTC1, LGALS1, DSG3, ZNF124, GBA3, TRIM29, PROK2, B3GALT1, PALM2AKAP2, MS4A10, ADGRG3, PIK3R3, CNTN4, PLVAP, COL12A1, ACADS, CROT, TM4SF20, APOBEC3B, PTGS2, CA7, NAMPT, SAA1, STS, SLC25A34, SLC17A4, KRCC1, CHRNA1, CDK14, CCDC88A, VLDLR, CCL2, CAPN13, COL1A2, EIF5A2, VWF, ABCB1, SLC13A2, HLA-DQB2, BASP1, PTGDR, DAPP1, DKK1, A2M, EMB, CAV1, ERO1A, PTPRC, CD274, MFGE8, PCDH20, HNMT, PECAM1, ADH6, TMEM63C, CCL18, SLC4A10, PSMB9, FCGR3A, CCL4L1, SLPI, ACP3, RASSF5, SLC16A1, DUOX2, CYTIP, PLA2G2A, LRRC19, ENC1, MAST2, ADA2, DDR2, FPR2, ITGA2, ISX, LY6E, SERPINB9, HSD17B2, PKIB, TM4SF1, SAMD9L, IL18RAP, PECR, SOCS3, LIPC, CEP170, PHYH, GEM, PIM2, ELK3, MGP, CD27, QKI, AKAP1, EPHA2, SERPINF1, SULF1, APLNR, NFKBIZ, CD55, LILRA1, ACADSB, IKBIP, TMEM45A, GLB1L2, PLEK, SYTL2, PHLDA1, GUCA2A, MTMR11, RIPK2, SLC1A1, AKT3, ANK3, SAA2-SAA4, TRABD2A, C1orf210, SOCS1, PLCD3, KLHL5, PLXNC1, DMBT1, STC1, TRIM40, PARP15, TGFBI, IL1RAP, MMP14, FMO4, GHR, CDC14A, FERMT2, ASAP1, NXPE2, RPS6KA6, S100A9, PLA2R1, CYP2B6, TMEM37, FLT1

Column: 12906_2024_4526_MOESM5_ESM.xlsx-Disease_Targets-IBD-Targets
Genes (820): TEK, MFGE8, IL2, GDNF, MTM1, AIF1, HLA-DQA2, JAM2, CD34, CYP3A4, HLA-DQA1, PROM1, IL2RA, STXBP1, CD74, TCN1, LILRB2, LAMB3, CCL5, PPARGC1A, CASP5, VEGFD, GJA1, CASP3, FAS, TAP1, SLC9A3, JAK2, CYP2S1, NR4A3, GBE1, VNN1, TRAF6, BRINP3, HLA-DRB5, IL4, TRIM40, COL5A2, SLC6A14, CYP1A2, GSTA1, SLC16A1, IL17A, CXCL11, SLAMF7, LTF, CYP2B6, AREG, SELP, ALB, LEF1, RIPK2, PRDX6, IL24, SOCS3, CD82, RAC2, AGER, FLI1, REG3A, IL1RAP, NXPE4, IL33, ETS1, PKHD1, CCR5, CSF2, ITGB1, ICAM2, IRF5, MFN2, CEACAM7, FGF2, TAP2, ABCC2, TREM1, DCN, EGFR, NR4A2, UBD, LILRB3, NCF4, CXCR1, IFIH1, IDO1, IFITM3, SLC6A19, CYP1A1, LGALS1, NCF2, SLC22A1, APOBEC3G, PINK1, CYCS, ACVR2A, CYP2E1, CR2, IKBKB, FUT8, CLMP, NOTCH1, CSF3, TNIP3, TRIM22, HAVCR1, ACTA2, ACADS, TLR10, TAT, BIRC3, ADH1C, ROBO1, HMGB1, HNF1B, GIGYF2, IL6, PROK2, TPSAB1, BANK1, MUC1, SATB2, SLC7A5, NDRG1, FOXP2, IFITM1, ZFP36, IKZF1, NCKAP1L, ACOX1, LCN2, CDH5, PTAFR, DPP10, PDPN, IFNAR2, CD79A, DEFA6, PRKCA, KCND3, SLC22A5, HLA-DRB1, VDR, MADCAM1, OSM, CCL3, CCL4, C4BPB, FFAR2, DEFA5, CCL2, SAA1, PMP22, CYBB, STAT3, HLA-DRA, CXCL12, CCL18, HLA-DMA, PSAT1, ACAT1, PKM, HTRA2, DNAJC6, F3, STAT1, DOCK2, SULT1A1, IL22, WIPF1, SAA2, GSK3B, GABRA1, SH3PXD2B, CA4, SREBF1, IL23R, NR1I2, CCN2, P2RX7, STAR, HMGCR, HNMT, GSTP1, ACACA, GPT, ENPP2, GABRA2, SLAMF1, MMP12, SYT11, ERRFI1, TRPV1, CX3CR1, IL13, MB, SGK2, CORO1A, ITGA5, THBS2, CCL24, CYSLTR1, HLA-DQB2, REG1A, SLC51B, MAP3K8, CYP7B1, DUOXA2, PFKFB3, PSMB9, PDCD4, G6PD, FPR1, NPSR1, NDRG2, CFB, CSF3R, GYG1, FAP, FCGR3A, CXCL9, RNF213, CTLA4, FOCAD, TG, PON3, INAVA, RASSF5, POGLUT1, LY6E, CRP, CASP1, PCNA, SLC5A1, C4B, MPO, CCNA2, CSF2RB, FZD5, BCL2L1, GCLC, RET, KLK6, EDNRA, PON1, CFTR, IL12RB2, CAV3, GPX2, ALDOB, SLC9A2, HMOX1, SOCS1, MGAM, TGFB3, MAOA, C2, S100A12, PTPRC, NNMT, HTT, CDH1, KLF5, CAT, IL12B, HBEGF, SLC2A1, EGR2, TJP1, ACADM, FOXD3, A2M, CYP27A1, NR4A1, STS, SLC26A2, PON2, JPH1, ECE1, ITGAL, BGN, LRRK2, HOXB5, PLAU, CCR6, SEC61A1, CASP8, CXCL3, EIF2S1, ERBB3, DDIT3, PAPPA, SERPINE1, MMP9, IFIT3, IGK, IFI27, IL1R1, DRD2, ABAT, PCSK1, STX11, PARP1, ECM1, SLC4A4, PLVAP, SLC41A1, ZAP70, LTB4R, NLRP3, CYP4F2, PLA2G7, MYD88, TNFRSF1A, FADS1, EGR1, CDH3, LRP8, TLR5, MCAM, TLR2, ANXA1, CXCL5, ARPC1B, ZNF687, PODXL, MMP10, CD274, MMRN1, EDN3, IL18RAP, PHOX2B, GNA11, NRG1, SCD, SAG, SP1, TRHDE, FYN, TIMP2, GSTM3, RPS6KB1, IL1A, BECN1, IRF4, CLDN8, PKD2, JAK1, EHHADH, CD69, SPARC, MPZ, IFI44, CDC45, CHI3L1, FCGR2A, PPARG, AXIN2, PDCD1, PLA2G2A, TPM3, CHRNA1, SCN9A, NR1H4, AGL, PECAM1, TGFB1, OPRD1, IL5, SLPI, NXPE1, NHEJ1, CAV1, SNCA, ABCG2, CD38, SLC19A3, BCL6, AKT1, MAPK14, DDIT4, MAPK8, CCL7, PLEK, NFKBIA, CCL21, WNT5A, GNB4, TNFRSF10A, PTGES, PXDN, COL4A1, IL23A, LTV1, PRKN, MLKL, CD86, SACS, CCL19, SKP2, NCF1, IGFBP7, ATM, IL1B, IL3, IL7R, REN, CFLAR, FST, C5AR1, ALPL, MMP1, AQP8, QKI, RASGRP1, CHRM1, FGFR2, APOE, RETN, ITGAX, ANXA6, SPP1, CXCL13, HLA-DOB, SERPINB5, CLCA4, F2R, PDGFRB, TPK1, IL19, MAPK9, PDGFRA, ESRRA, EIF4G1, IGFBP5, LPIN1, CD55, BST2, GUCA2B, TP53, CCL11, IRS1, NOS2, ABCB1, ODC1, SULT1A2, RETNLB, SLC7A11, PRKG2, TIMP3, PDE4B, STC1, BMPR2, TNFRSF9, FADS2, RELA, PPARD, TCF4, MAPK3, ACTB, IL13RA2, THRB, LOXL2, XBP1, MMP13, TBP, HSD3B2, NEFL, IRGM, ADIPOQ, ALDH1A1, NOX4, CLCA1, GPX3, HCK, ENG, ENTPD1, IHH, MSN, ANGPT2, S100A9, ADORA2A, CCL20, DMBT1, FLT1, CD14, LAMC1, MMP7, IGFBP3, COL1A2, CTNNB1, FKBP10, HSD11B2, IFITM2, PRDM1, POR, UCHL1, HGF, NR3C1, ESR2, CDKN1B, GREM1, IL10RA, CDKN1A, FN1, DKK1, S1PR1, PPARA, PTGS1, KLK10, IGFBP4, VCP, CTSE, SERPINA1, RAF1, NFKB1, ICOS, FBN1, DUSP1, POSTN, CA2, S100A11, LRSAM1, TNFSF8, ITGA2, SAR1B, APP, GABBR2, AIM2, HPGD, ANO6, KRT7, ITGB3, SLC2A3, EPHX2, TNFSF14, LILRB4, CALU, MAPK1, RGS1, CCR2, GPR65, SLC1A1, ACKR2, FABP4, TRPM6, CPT1A, HSD11B1, CXCR2, TNFAIP6, AKT3, ADA, GLP2R, MAST2, AKR1B10, REG4, NOS3, HSPA5, COL4A2, TYMS, PARK7, BMP3, SLC30A10, NTSR1, SLC16A4, KDR, VCAM1, SELL, SLC26A3, SLC11A1, NTRK2, CNR2, SLC25A20, PLA2R1, SQSTM1, FASLG, IFI44L, CEBPB, ITGB2, LCP2, ANXA5, BNIP3, HLA-DMB, ANGPTL4, C3, JUN, VIM, CAPN9, CCNB1, PCSK5, GCLM, BIRC5, DDC, CPA6, CHN1, CEP128, SELPLG, IGF1R, DSE, LTB4R2, SH3TC2, GHR, CXCL1, S100A8, UNC13D, HLA-DQB1, OCLN, IFNG, NUCB2, P2RY1, PHYH, TLR4, HLA-DPB1, LEP, LGALS2, ABCB4, CDKN2B, SLC6A6, IMPDH2, GOT1, PLAT, FOS, ATF3, AKAP1, TNFSF15, FOSL1, SP110, CR1, SOD1, PLA2G4A, SUGCT, VWF, TNC, ITGB7, INHBA, FABP2, PCK1, HTR4, CHUK, LYZ, IL12A, IRAK3, SLURP1, TBXAS1, FCN3, ATG16L1, CLU, FGFR3, MTOR, CXCL2, XDH, CASP9, CD27, PDCD1LG2, SOD2, ADM, MMP3, SELE, NFE2L2, FIG4, ADAM19, OTC, ALDH1A2, CXCL8, MKI67, APC, IFI16, RPS6KA2, CFH, CCR7, FASN, AGT, THBS1, PI3, TNF, HEXB, TLR9, MTHFR, CASP4, TH, PDGFB, NOTCH2NLC, CD44, ABCC3, ABCA1, CCND1, KIF1B, JAK3, SIRT1, MAP2K1, NAT2, CLCN2, IKZF3, LYN, HIF1A, CKB, PKLR, IL18, DOCK11, JUNB, HLA-DPA1, IL10, CARD6, SLC17A5, TRPA1, SNX10, MYC, CCNE1, LY96, MMP2, SPHK1, C1R, HSPB1, FCGR2B, SAT1, ABCB11, TRIB2, INPP5D, CLDN1, RPL13A, CTSK, MMP14, TNFAIP2, MPV17, CD36, XK, C1S, PIK3R3, IRF1, IGF1, TGM2, CXCR4, GPX1, TXNRD1, BCL2, DOCK8, AKR1B1, VIPR1, ANPEP, NAMPT, CCR1, ENPP1, SLA, TNFRSF11B, CXCL10, PTGS2, SERPINE2, TIMP1, SERPINA3, OSMR, FGF7, GSTM1, ATP8B1, FCGR3B, THY1, CDK2, MME, LOX, TFDP1, DUOX2, TFF1, RPS6, COL1A1, KEAP1, POLA1, MEP1A, IL1RN, RRM2, TSC2, GUCA2A, AHR, BAX, TXNIP, TLR6, TAGAP, MIF, BACE2, GPR183, ANK3, ITGA4, IER3, PLAUR, EPHA2, SCNN1B, CHN2, ICAM1, NFKBIZ, CD80, CDK1, OLFM4, IL37, ADAM17, GSR, DPYD, SP140, BGLAP, CDH11, BTK, VEGFA, PSEN2, SERPING1, LMNA, CXCL6, ALOX5, COL3A1, MGP, SLC9A7, CLYBL, XIAP, GATA4, ITPR3, NQO1, CHCHD2, TSPAN7, EDN1, VIL1, SLC51A, TNFRSF17, SLC26A4, GXYLT2, IGSF6

Column: 12906_2024_4526_MOESM5_ESM.xlsx-Disease_Targets-T2DM-IBD-_Targets
Genes (70): MAPK14, SELP, SERPINE1, TP53, SREBF1, IL4, CAT, CCL2, FOS, AKT1, CXCL8, PTGS1, IL1B, MAPK1, MMP9, CASP3, PRKCA, ADIPOQ, MPO, GSTP1, MGAM, CAV1, AKR1B1, IL1A, NOS3, PPARG, IL2, ACACA, PON1, CRP, RELA, IGFBP3, CYP3A4, HMGCR, IKBKB, TGFB1, SPP1, IL10, FASN, MAPK8, ESR2, STAT1, TNF, BCL2, CXCL10, PLAT, CHUK, STAT3, JUN, GSK3B, IL6, NFKBIA, SOD1, SELE, PTGS2, F3, GSR, GPT, NOS2, HMOX1, MMP2, PARP1, ICAM1, PPARA, PPARD, VCAM1, SIRT1, GSTM1, CYP1A2, IFNG
